Source: Rummagene, which extracts columns of genes from supplementary tables. Genes are given as human symbols even where the study used another organism, and not in the table's order.

Genes (352): IFIT3, OSMR, NDE1, RNF130, KCNH2, RASA1, HOXC4, KLHL3, KCNJ5, LRP6, MADD, KCNH6, FOXN3, PPP1R1A, CNOT1, NF1, APP, LMNA, ANKRD1, SSH2, FGA, LRAT, ATP2B2, TGFBR2, VCL, KCNK9, TNNT2, LDLRAP1, PTPN11, KCNE1, VKORC1, HPN, CCDC73, KCNMB1, PDE1C, GGCX, ATP1A4, LAD1, ARRB1, CST3, CALR, DES, DNM3, MYOZ2, MEST, MYL3, OPN4, TPM1, APOC3, CFTR, GAA, ATG10, CACNB2, WT1, RABEP2, APOC4, CEP85L, KCNJ11, TPSG1, GINS3, BMP2, APOC2, SLC6A2, MED1, HRAS, ALMS1, WWP2, MYL2, PANK1, TMEM43, AKAP9, TGFBR1, JAG1, MED13L, TANGO2, GNB1L, ASTN1, SNAPC5, CDK14, LIPA, KCNK5, AP3M1, FKTN, MYH6, TRPC1, ILK, ADRB2, ZRANB2, ELMO3, GPC1, KRT19, ACTA2, ACTC1, SOS1, KRT16, DSP, LARP7, VPS13B, SYNE1, TXNDC5, LMTK1, FHOD3, TAF10, APOB, HOPX, LIG3, KCNN4, ZNF230, ETFRF1, ZNF221, ATP2A3, NOS1AP, GTPBP1, TEK, SCN1B, MYO6, SLC2A10, SSUH2, TARS2, APOE, LCAT, CUX2, TRPM1, IFIT1, PITX2, BMP4, FOXC2, VTI1A, CAV3, FLT4, ATP1A3, CACNA1D, MYH7, VANGL1, TRPC3, CCNH, TGFB3, KCNQ1, EVI2A, SCN5A, SHOC2, LDB3, ABCC9, TBX5, GSN, KRT14, TTN, GALE, FAS, MYLK, KCNIP2, ZNF283, MYPN, SGCD, CAMK2G, ENPP1, TRPC6, MYBPC3, RBM20, NOTCH1, KCNK16, SFXN5, FBN1, PDE1A, EVI2B, MRPL23, NEXN, MYLK2, HCN2, KCND3, HCN4, MKRN2, KCNK10, ASIC2, IMMP1L, CETP, DTNA, CLCA4, CACNA1C, CAMK2A, TMEM245, DHCR24, MEX3A, TRPM3, BMPR2, WNK1, MAP2K1, KCNK13, PLN, GRID1, KCNJ2, EGFL7, CHD5, ATP1A1, COL27A1, AGGF1, TBX1, OMG, GJA1, ATP1B3, DALRD3, GATA6, CACNA2D1, APOA1, GRM8, BCL2L14, FOCAD, ARID3B, TNNI3, SCN4B, VAMP8, PCSK9, MYH11, DSG2, APOA2, CAV2, ATP2A2, ZFPM2, TRPC7, TTR, CHCHD4, ZNF225, ANK2, IFIT2, SLX4IP, KCNJ12, MAP2K2, ATP1B1, ATP2B1, CACNA1G, KCNK3, SUN2, DNAJC19, PSEN2, MIB1, JUP, TRPC4, ECM1, MCM7, CACNA1H, EML2, ITPR2, ESR1, ABCA1, CTF1, RAF1, KRT17, CACNA1S, RTL1, ADAMTS9, ESR2, SETD6, HMGCL, MYH7B, COPZ2, CAMK2B, TJP2, DNAL4, NKX2-5, FAM117A, EYA4, CALCR, KMT2A, GATA4, CSRP3, HCN1, NISCH, HMGCS2, STARD3, PSEN1, GPD1L, CAV1, TCAP, KCND2, CHRM2, BMP6, BRAF, DSC2, KCNK6, KRAS, BLOC1S5, HOXC5, PPARG, GJA5, KCNIP1, TMPO, PDE3A, AMPH, CRYAB, ATP1B2, CLCN3, PRKAG2, COL3A1, BBIP1, BIN1, RRP8, KCNAB2, SLC9A1, ADRB1, TFEC, KCNA5, KCNK1, CACNA2D2, KCNA4, LYZ, CAMK2D, COL4A2, KCNN3, LPL, KCNE2, JPH2, IMPG1, NME7, VCAN, PIP5K1B, COL4A1, FKBP2, SYNE2, TLX2, EIF4H, TNNC1, KCNAB1, TLN2, TBX20, NPPA, IFIT5, RAB14, ATP1A2, CASQ2, LDLR, POLRMT, KRT9, ANK1, NRDC, ATOH8, FUBP1, SC5D, SUN1, STAMBPL1, ACTN2, ATP2A1, ADK, RYR2, PDE1B, KCNJ3, EIF1, DBH, NPHP4, PKP2, GBA1, KCNK17, SNTA1
Column: Table2.xls-Sheet1-Supplementary_Table_2_Candidate_Cardiac_Genes

Genes (165): SNX30, STK25, CST3, LRP6, DROSHA, RAB15, PCDH10, UNC5A, TMEM132D, GALNT17, GABRD, ATP1A2, RASA1, SBNO1, MYH7B, LAMB3, RYR2, ZNF618, C3, VANGL2, PCDHGC4, POM121, UBE3A, MSRB2, AMPD2, WDR4, OTUD7B, CPSF1, DDX23, KDM4B, ZNF318, POLRMT, CFTR, OPA1, HNRNPA1, PRKCZ, NR4A1, RELA, SORL1, TTN, USP43, FHOD3, NDRG1, DGKD, DDX60, MYOM3, HNRNPUL2, CAMSAP1, FOCAD, DHX38, SUCO, OPN4, LARS1, NIT1, TFDP1, PDE4D, MMUT, TCF3, MUS81, MYLK, ASH1L, GALNT16, ZFPM1, ERBB4, ZBTB18, GALNT2, PACSIN3, DENND2B, ESYT1, SLCO3A1, ZNF606, TBX20, DYNC1H1, DSC2, ZBTB20, TRIM11, TDRD7, TAP2, ATXN2, ADRM1, TMPO, TMTC2, UBAP2L, RASIP1, FADS2, UBR4, ATG2A, GATA4, CLPTM1, FLAD1, EGFR, TJP2, AKNA, SNU13, KIF1B, VCP, ANKRD17, PPP1R13B, MARCO, NFRKB, JADE2, TET1, MYLK2, RASAL2, TONSL, NES, SPARC, MAP2K7, KCNJ3, SNRPB, TRPM1, FADS1, ERBB2, GRAMD1B, ITPR1, GRHL3, CNOT2, SLC44A2, SHH, CRACD, THBS1, HNRNPC, MAST4, CALR, CACNA1S, MYO1D, FHIP2B, KRT8, TXLNA, PCDHB13, ADAMTS9, SRRM4, HAGHL, LDB2, MYH9, PREX2, KLHL3, SCRIB, EPHA6, SORBS2, SLCO4A1, CACNA1D, INTS5, UCHL1, CNOT11, HOXC5, BRD4, PRKCE, MADD, TTYH3, NTNG2, COL1A1, NPR1, PLXNA1, CAMSAP3, OGDHL, TGFBR1, NOTCH2, POLR3B, ARHGEF17, CACNA1C, GNAO1, P4HA1, MPRIP, SLC7A5
Column: Table4.xls-Sheet1-Supplementary_Table_4_Top_Ranked_Modifier_Genes_by_Modifier_Score; Table5.xlsx-Sheet1-Supplementary_Table_5_Fold_differences_of_modifiers_in_experimental_models

Genes (26): SYNE2, OPN4, FLT4, COL4A2, ACTN2, VPS13B, MEX3A, RAF1, TJP2, BMP2, GRID1, IFIT1, TRPC1, CFTR, SCN5A, KCNIP1, CDK14, TMEM245, RAB14, ENPP1, KRT17, CNOT1, SSH2, HRAS, SETD6, SYNE1
Column: Datasheet3.xls-Cardiome-gene_knowngene

Genes (1706): NAT1, HEATR9, UVRAG, MUC13, GLCCI1, UPF1, C1QTNF2, IQCF6, KCNH3, PABPC3, ZNF606, VWA3A, CTNNBL1, DPYSL5, FNDC1, AQP11, KLHL11, TRPM5, ASH1L, DENND5B, PHF19, ASCL4, MYOM3, MREG, WDR37, TPGS2, PTPRN, TNFAIP3, MICB, NKD2, ERO1A, NOCT, CPEB1, PPIP5K1, ERI2, EPB41, SCUBE3, IZUMO4, MMS22L, SCAND1, NOM1, CTLA4, FANK1, RBBP8, LDB2, LMNTD2, SRRM4, ECPAS, STAB2, EPHA1, SIGLEC10, TRAPPC6A, WDR4, ZNF382, RYR2, OR1J2, MSI2, MAML2, RIPK2, MAMDC2, SHPRH, IFNA13, ADRA1D, DYNC1H1, GALE, HNRNPU, BTBD2, P3H2, RASIP1, TIMM44, BRINP2, KRT35, TAS2R10, KCNQ4, PPM1B, UCK1, TRPV6, TBX20, WDR27, TBC1D5, ZNF703, VWDE, ACVR1, ITPR1, USP33, SCUBE2, SCAF11, RC3H1, DENND1A, PHIP, TIPE3, ENTR1, MAP2K7, PRB2, WDR86, MYT1, MUS81, SVEP1, HELB, CLDN14, UCHL1, ZC3H3, ETNK2, DERA, TAPT1, COL11A2, PDE4D, HSPG2, PPP1R12C, TRIM34, CLCF1, AASS, LMCD1, GRHL2, DSC2, MIB1, POLG2, AQP9, RHOT1, LBP, PIERCE2, SEMA5A, TPBG, L3MBTL4, AKAP11, C4B_2, RGS9BP, MLLT10, HES4, ZNF880, SH2B3, FCRL6, ZNF507, C1QTNF6, SLC39A10, EPHB2, JUND, CENPP, SMO, FLG2, ARHGAP32, HAGHL, ATP6V0A1, MN1, TBX2, SYCP1, TSC2, MUC22, SLC8A2, NHSL1, MKLN1, TSHZ3, SPEF2, THSD4, TMPRSS11A, GALC, ZRANB3, CALD1, MADD, OR8J1, FBXL5, PKP4, MRPL38, TMEM163, SPATA2L, ACOT2, IMMP2L, SMOC2, SLC35E4, MTO1, NAT10, ROGDI, OXR1, CYP11B1, TRABD2B, MRPS34, RIN1, OIP5, VTI1A, CYP4Z1, GK5, FOXD3, ATG2A, C2CD5, CYTIP, KIF13A, CHURC1-FNTB, GP2, PTPN1, SELENOI, KIR3DL1, TRIM47, CEACAM8, CAMSAP3, CEP55, FOXK1, DPP7, SYK, OR4A16, NT5M, CBS, NSD3, VPS37A, ZNF229, AGL, SDK1, BIRC7, SF3A3, COASY, CCDC50, EVX1, DNMBP, EFCAB6, COX5A, ADAM9, ABCF1, MYO1E, FLRT2, OR6C68, ENDOV, SLC22A6, ZNF268, STRN3, NACC2, BRPF3, RSRC1, DENND2B, MTHFD1, PLXNC1, PCP2, CELSR2, OR4F17, PDF, SERPINC1, URAD, KCNMA1, SCRIB, DNAJB9, TAP1, NSRP1, CNPY1, CARMIL1, CCK, GALNT12, C2orf76, FICD, PLCH2, TJP3, ANGPTL2, CSF3, ZNF770, PGR, HDGFL3, SLC44A2, HYDIN, ANKRD33B, TMEM51, IL17D, TOP6BL, FSHR, ARMC2, ERCC2, POLRMT, PRKCB, UBAC1, PCCA, RDH10, MEN1, GJD3, CAMSAP1, IDUA, ING1, CBLB, TMEM273, MC3R, TCF3, PCIF1, SLC4A1, INCENP, SLC30A9, APOBEC2, TGFA, HAL, ALMS1, TLE4, CACNA1S, ZNF570, PHLPP1, LIMK1, FCGR3B, LCE1A, OTULINL, SCN2B, NBR1, C17orf78, PPP1R13B, INTS1, CPED1, GLI4, TEP1, HS6ST3, PRR14, TBC1D16, SKIC3, BHMT, AHSG, FRRS1, ALPG, ALG12, CD33, DBX2, THEM6, CADM3, CMTM3, ATP5MC3, DDX47, CLECL1, FSD1L, CDKL3, SPMIP8, SBNO1, LRRN2, RHOBTB1, NIT1, MBD3L2, E2F2, POTEF, ZC3H10, NUDT19, ATG16L2, IFITM3, TRPM1, LMTK3, ISYNA1, STIL, CEP152, CDC45, NIFK, CHMP2A, SLC35G6, ADSL, ZMYND8, DHX29, ULK4, NAF1, RAB5C, GPATCH8, DOK2, BAIAP2L1, EIF3E, LYSMD4, SOCS4, DIP2B, IL19, NR6A1, CLCA4, MUC5B, ALKAL2, NXPE1, CACNA1B, TRIM49B, COP1, EBF1, OR10K1, RFPL2, GLRX5, AFG1L, GRID2IP, MUC3A, KIR2DL1, CSMD2, SSC5D, RHOBTB3, KAT6B, CNTNAP5, ADARB2, RAD54L, PPP1R16A, PLEKHA7, ANO3, GOLGA6C, MMUT, COLQ, SPATA31A1, NR3C2, SLC9A5, JADE2, PRSS23, STRN, ATP1A2, YWHAB, FOXM1, LRP8, PRKCE, SYT1, ST8SIA1, DKK2, FGF14, MICALL2, MEF2C, GALNT17, PCDHA12, SLC6A3, ZNF780B, LNP1, JUP, ABCB5, API5, CPSF1, TMEM255B, DUS3L, ERCC8, FANCI, RFTN2, TPRA1, ATXN2, CKAP4, WDR59, LHX4, FGFR3, TG, DRD4, LGALS3, HYAL2, PRDX6, RUNX1, THAP3, CATSPERD, LHB, FZD4, IFIH1, DDAH2, KCNS1, CNDP1, NUDT21, PHF20, DHX38, EXOSC3, COQ8B, CCDC180, LIMS2, COX10, CRYBA4, IL17A, HNRNPUL2, TET1, CTAGE9, EIF5AL1, VPS51, PPM1M, MAMDC4, TAF5, OAZ3, OR52D1, ZNF575, DHX37, ZSCAN29, KRTAP5-3, TMEM86B, SPDYE2, TBC1D8, ANKRD53, ABCD4, PHF21A, MAPK8IP2, RBFA, TRDN, OGDHL, PDZD7, SLC38A12, RCAN3, ALG1, CAMTA1, PRKCZ, TST, TRAF1, MPP4, LAMA5, ADGRB1, JMY, PROB1, MPRIP, B3GAT3, DHRS4L2, CNNM3, TLR3, ZNF669, CLK3, KCTD19, RARB, FSCN3, ADAMTS7, TRNP1, CFAP20DC, ZNF256, CSRNP2, TNKS, PAQR4, ANKRD24, H1-3, GALNT16, DISP2, ZNF48, FOLH1, PCDHB2, XRCC6, ZNF660, OR4M2, AKNA, CNOT2, H1-6, MRPS16, CLCNKB, SRSF9, FARS2, MYOM1, SCAF4, MFSD12, WDR19, TRIM6-TRIM34, OR52J3, FLG, EXOC3L1, GRAMD1B, QSOX2, CDH2, BCL2, PIP5K1C, SIRT3, MECR, TUBB8, GCGR, ARMC5, INKA1, ARMH1, LNPEP, PERM1, SLC25A45, HDC, DLGAP2, NFE2L3, MAP3K10, TACR1, PCDHGC4, PLXDC2, NCK1, TMEFF1, RAB5IF, IL17RA, ENAM, NACA, KRTAP4-3, JPH1, PCDH10, HNRNPA1, TMC1, CHST13, TTYH3, FOCAD, ASPG, SLC18A1, RAD51C, PRDM16, CD109, DNAH7, CFAP298, PCNX3, KMT2B, ZBTB20, TPSB2, CCNL2, ZBED11, DSG2, ST20-MTHFS, NSG2, RAD51B, DNAAF10, IARS2, DRD5, PHOX2A, CASP14, TLE2, BCL3, DDX23, SPNS1, SHISA9, SMTNL1, KLHL29, LMF2, ATP8A2, TRAPPC10, SPARC, ATP7B, ZNHIT1, GOT2, CHTF18, HSD11B1, AADAC, SLC31A1, TMEM62, LHFPL2, ALPK1, MYH9, SH3PXD2B, PRSS53, DMRT2, SNX30, HRK, OMD, CNGA3, MKNK1, SEZ6, RNASEH2A, ZNF57, GOLGA6L9, PRR18, TUBGCP2, CLCNKA, CBFA2T3, STPG4, TMPO, PANO1, CHMP6, IQSEC1, RMND1, AOC2, FYB1, CAMK1D, LRP5, ADAMTS19, CIMIP4, C4A, UQCRC1, ADGRG1, UBR7, NARF, GRK6, SGO1, VSIG8, IFT140, IGSF10, KRTAP4-12, COX17, NEDD4L, TIMM29, SEC62, OLA1, RALGPS2, CFTR, SWAP70, GTF2IRD2, RASAL2, DHX35, FKBP15, TRIML1, CD2BP2, PTPRG, COG7, ABCA4, ZBED4, OR2T35, GCNT7, NOP2, CPNE2, DCAF17, ZNF208, MAPK10, SYCE3, HOXC4, ZNF467, TBC1D32, POM121, ARHGAP42, PDHX, NHLH2, P4HA1, KCNJ3, MITF, UBAP2L, CACNA1E, ZNF16, PSKH2, ZNF747, GP1BA, PLXNA1, EPHX1, HOXC13, DGKD, DPM2, MRRF, CD4, TAP2, SLK, C5, HHIPL1, SLC1A7, PPP1R15A, TRIM35, GRHL3, CYLD, PAPPA, THG1L, RPAP2, CST7, DTNBP1, CEACAM7, THAP11, ENPP3, FAM168A, GPI, TRAF2, MYH7B, PTPN22, BCAS3, TFDP1, SLC26A2, TUBGCP3, CPAMD8, PKN1, OR51G2, SERTAD4, COL6A3, ZCCHC14, GLMP, BRAF, RTN4RL1, UBE3A, ZKSCAN8, IQGAP1, MSRB2, PGAP2, CHN1, MRPS25, HYLS1, TSSK6, SMYD2, LHX1, ZBTB4, ARAP2, CALHM1, RADIL, KSR2, NCAPD2, NR4A1, AHNAK2, CRLF1, KHNYN, DNAJB12, LYSMD3, LDHAL6B, HERC3, VANGL2, USP38, SLC7A4, SGSM2, KRT83, ATP6V0A4, GTF3C1, TMEM131L, CHRNA1, SLC2A6, ANXA2, ICA1, IFITM1, CDK11B, ZNF761, USP20, DROSHA, LZTR1, TMEM215, ERN2, OPN4, KRT85, FOXJ2, SUPV3L1, NUDT18, CIMAP1D, ERBB4, NTRK2, KIF1A, FASTKD2, HRH3, PITX1, ARAP3, CRIM1, GATA4, CNOT3, NAXD, CDON, CFB, TEF, KCNK12, ENSA, PRG3, B3GALT1, TBC1D12, NID2, RNF112, CETN1, CRYBA1, AGPAT1, TBC1D22A, SAMD7, BMAL2, RAB21, QDPR, STX5, FOXN4, CEBPB, XRCC3, DNAAF1, LRP6, NIN, NAV2, IGFBP7, FKBP5, DDC, EGFR, PODXL2, CHN2, KCND3, FURIN, BOLL, OTUD1, RPTN, TSFM, IRS2, NKAIN2, HOXA4, DUSP3, MZT2A, IVL, MCM4, COG4, ARHGEF17, OR10C1, NPHP3, SHH, DDX11, LARS1, GRIN2C, PRH1, GALNT2, THOP1, OR2D3, PEPD, CD5, MDGA2, GORASP1, SPATA31C1, PLAAT5, PUS3, POMT1, PRODH2, MADCAM1, SHROOM1, SLC10A4, CNPPD1, DNAAF19, FOXD4L6, UPK3A, SLC4A10, PAQR9, MAK, DCHS1, MARCO, ZNF141, THBS1, MYO1G, TMPRSS4, USP43, COIL, MUC2, NKX2-3, URB1, DMXL2, ZNF215, UBA2, GNAO1, CDKL2, LRFN2, ZNF816-ZNF321P, HECW1, ARHGEF16, SPEG, PLA2G1B, FKRP, CPZ, SHOC1, NPRL3, ZNF431, PREX2, FRG2, SVIL, ZFP30, YIPF4, LYPD6, PPA2, PCSK6, ATF2, SYT2, TFAP2A, EGR4, FAM185A, TAB2, AMPD1, POLR2M, DRC1, MAB21L3, GBX2, FRMD8, LRRC36, NFRKB, SAP30L, USP31, ANKRD20A1, ADAMTS2, AVL9, POTEG, BEST1, C1orf87, KLK14, PPP4R1, TPCN1, CKM, TOM1L2, WDR18, NAALADL1, NCKAP1L, FRK, PTPN14, AJUBA, CD34, PARVG, AMER2, CDK5RAP3, ZNF90, ZNF568, STAMBPL1, DSC1, TLR1, KLRC2, FYTTD1, CACNA1C, NEUROD2, ANXA5, CACNG4, ARID1B, MRTFA, UNC93A, ATXN2L, SPDYE2B, CAST, ANTKMT, LRRC23, DLGAP4, RFX1, CCSER2, ZBTB18, RPN2, DNAAF4, PGBD3, ARHGAP40, EVA1B, EIF2B5, LRRC1, EME2, CYC1, MTMR4, CDH1, CDRT15, COG8, PHACTR2, RELA, FAM209B, LCMT2, LIMD2, NR3C1, STX2, PRM3, DNAI1, TMPRSS3, TMEM132D, TMEM14B, PTCHD4, ZCWPW2, GP1BB, RASA3, SPTLC3, HNMT, DEFB108B, HNRNPC, SEC24A, KIAA1549L, BCHE, SPTY2D1, LRRTM1, KIF26B, PCDHA11, ATF6, ZNF839, ANKRD13A, MBOAT7, SPATS2L, KIAA1328, IDH3B, SPATA16, NRBP2, OR9K2, KPRP, FASTKD4, TXNRD2, PI4K2B, ALAD, TP63, OBSL1, ANTXR2, HLA-DPB1, TBC1D9B, MTHFS, PLEKHG2, DMGDH, CYSRT1, LARGE1, SNU13, FBXO7, OR9G9, NTNG2, HOXA1, WDR25, S1PR1, VCP, KCTD17, ANKRD27, NHLRC2, ANKRD54, PTPN18, PADI4, TEKT1, SDHC, CYP2F1, HEATR1, FCRL4, ZNF488, MAN2B1, ZNF793, TTC3, IMPA2, COX7A2, GLTPD2, ARHGEF40, OR5H14, TCL1B, ZBTB7A, TDO2, EPHA6, UGGT2, SLC7A5, GAB1, TONSL, CENPT, DSG4, PLEKHH3, CEL, MGAT3, LGMN, SLC26A7, RIC8B, GARIN5A, TLN1, SUPT20H, CREM, GOLGA3, OR10H2, ARMH3, TANC1, LCE1F, KRTAP9-8, OGFR, LOXHD1, UBR4, DDOST, PRKD1, CYP3A43, SECISBP2L, AKAP10, DACT3, HDAC3, WNT2, GUCY2D, UBE2I, DDI2, LAYN, KIF17, LCN1, MSANTD3-TMEFF1, POLN, SFTPC, KRT40, ZNF98, BEND7, GABRD, ANKRD17, MAST4, EXD1, CLEC18B, RAB11FIP3, PSD2, HSD17B13, B4GALT2, KRTAP5-8, PCDHA13, RNF213, AAK1, PCBP3, SPTLC1, MSANTD1, RAB27A, CNOT11, ZNF260, EZR, CDH15, POMT2, USP17L2, RET, ANKFN1, EIF3J, DDX17, WDR88, DGKA, MYH3, PSG3, STXBP1, CACNA1D, VEGFB, RBSN, SORL1, FCGR2C, PCDHA10, MYF6, FAM186A, CBX4, EXPH5, OR7A10, SLC35G5, DHX40, ZBTB16, TXLNA, ALOX5, SHISA3, ERICH6, BLNK, IGLL5, PPP5C, AFP, SCAI, MACO1, IFT43, NUDT4, GRIP1, HDAC1, SCRN1, CPSF7, TRPV1, BRD2, KLF4, ABHD12, CEP20, TAL1, NASP, TMEM70, LGI2, STK33, S100A10, FBXL6, SOX12, CNTLN, UBA6, FADS2, NDRG1, ZNF132, ALDH1A3, FOXRED2, APEX1, TTN, CLIC3, FGFR2, CDC73, CSF3R, NPR1, IFNA16, GOLIM4, LIPI, MDH1B, CC2D1A, SMC4, PCDH15, IQUB, CDC6, NOTCH2, CCDC107, PXDNL, SCRT2, CRACDL, CPVL, FHIP2A, OR10Q1, PNISR, GPHB5, SHC2, SPAST, MAP3K11, ZNF28, GOLGA6L10, SPACA9, MYBPC2, MAP3K14, NATD1, EXOSC5, PRLHR, AMPD2, KRTAP5-4, PDLIM2, RALGPS1, OR10A6, RPL23A, EPM2AIP1, GUSB, DSE, OR5L2, TLK1, DOK5, PIGG, VWA5B2, SMG1, TRAPPC12, GATC, BAD, SF1, KCNIP1, MLPH, TNK1, MXD3, GNRHR, SLCO3A1, TMEM95, STK25, SRFBP1, TDRD7, TMC3, LRRC20, PCGF6, OR5H1, ITPKC, RNF135, BMP3, SUCO, CHRNA2, ZNF143, TPM2, MAF, MSS51, SULT1A2, MEGF6, BHLHE41, COQ7, ADCY3, MORC2, TSBP1, HPR, NMUR2, GGTLC1, KIR3DL2, TP53AIP1, CCAR2, MICAL3, TSPYL4, TNS4, GPR78, GPT2, SNCAIP, CDCA3, TRIM58, POLR3B, KRTAP2-2, RASA1, PGM3, MUC15, OR4C46, KCNK18, KBTBD13, LAMB3, PFKFB3, CLPTM1, GEMIN2, BACH2, TMEM54, ADRM1, F5, ADRB3, MYO1D, GRK2, CASP3, GARIN1A, ZFPM1, KRTAP10-7, TAS2R31, PCNT, SERPINB9, RGS2, MYLK2, RNF17, EYS, ATXN7L3, MICAL2, STX1B, ZNF212, AKR1B15, RGPD4, TRIO, CASP5, DHX34, LHX9, SYNPO, TASOR, NECTIN3, MYH13, SBSN, DEFB135, ARRDC1, GJA3, EXOSC4, CDKN2A, ADAMTSL1, CTBP2, WASHC4, YY1AP1, LNX1, DENR, TMEM89, FCHSD1, CYP27B1, HIPK3, DLX6, NABP2, MPPED1, HOXC5, ZNF524, USP17L8, RASSF1, KLF16, OPA1, TM9SF4, RNF40, CST3, TROAP, SUPT6H, SLCO4A1, MRPL9, FOXC1, TSPAN19, NOX5, TJP2, PRAMEF22, HTR2A, ERBB2, CPLANE1, COL4A4, SLC29A3, IRF2BPL, CPS1, RAD51AP1, FHIP2B, INO80B, TOPORS, PRAMEF2, PIGO, SCART1, SLC49A4, HEATR6, LAMA3, AGPAT5, NES, CARNS1, TSPAN10, CNTN2, LAMC1, CCDC92, CHADL, ACTN3, ITGAV, ST8SIA2, MYH2, DFFA, PON2, TSPAN2, SCN4A, TAAR9, TOP1MT, KDM4B, C3, PAK4, PRR12, NUDT4B, TLR9, POLR2E, ESRRA, PTPRM, MON1A, MCCC1, ZBTB40, PIGQ, KIRREL3, KRT8, MST1R, MXRA7, C2CD2L, ASCL1, SFTPD, STK3, TMEM52, VIPAS39, C1QBP, R3HDM2, GCG, DLL1, CX3CR1, CDKAL1, SMG7, XYLT1, CELSR3, RAD21L1, NDUFAF6, ZDHHC1, IGSF21, IRX4, DLEU7, BUB1B, LILRB4, SLX4, ACAD10, EMILIN1, RESF1, BTG3, KLHL3, RNFT1, SFTPA1, CALR, GSTM4, ZNF354A, CNPY4, ENGASE, SPATC1, HLA-DQA1, ERVFRD-1, TRIM22, LAMB2, ADAD2, VIRMA, ZSCAN20, FLAD1, WFDC3, THNSL2, TMEM179, SEC22C, DUSP2, PIGT, SWSAP1, ABCA13, OTUD7B, LGALS8, USP1, B3GNT2, ASZ1, THOC5, ATP8B4, LRRIQ1, TMEM266, CCL4, ETNK1, SALL3, KIF1B, CPSF2, SLC25A22, BAHD1, CYP2C9, HGF, SLC4A9, PLA2G7, OR2A4, GMIP, CFAP91, TMTC2, POLR2J3, FOXA3, CROCC, TSC22D2, HTR7, COMMD4, CAPN1, CD68, LOXL3, SMIM13, ALDH1B1, PHKB, BRSK1, RNF2, CAVIN2, VWA3B, DENND1C, GPR17, INTS5, IL4R, LIPJ, HLA-DQB2, MOXD1, CIC, CNMD, DEDD, PPP2CA, UPB1, ZNF462, TKFC, SPDL1, COLGALT1, CTSO, SCOC, CDC42BPG, MYLK, PKP2, HELQ, NLRC3, HLA-DPA1, LSM11, COL1A1, SFI1, SELE, BRIP1, ZNF138, IZUMO1R, CASKIN1, PCDHB13, ZFTRAF1, NOC4L, CTDSP1, NTNG1, LAMA4, OR1F1, MAP1LC3A, ZNF219, RFX2, GLIPR1L2, CAND2, HYAL3, OR8S1, ANGPTL1, NR2C2, HGS, TEX14, LRMDA, DCLRE1C, BIN3, INTS12, CNTROB, DCAF15, FADS1, KIF20B, FCSK, SLC75A1, PARP15, DICER1, DIS3, VSX1, CDK13, PACSIN3, RBP4, GYPE, CLSPN, AZGP1, BTNL9, TRAF6, CMPK2, SCARF2, FEM1C, LAMTOR3, DSTYK, SLC27A5, ILDR2, CTSB, POLR3E, AMPH, DDX60, TGIF2-RAB5IF, RIN3, ELAVL3, ABI3BP, HECTD2, CCR6, EPN1, ARHGAP5, SNRPB, TMEM94, TESMIN, TAS2R46, HOXA13, CEP97, TRIM3, KRT18, PKN3, CDAN1, SORBS2, EPB41L4B, UNC5A, ACLY, FHOD3, NTSR2, CYP2B6, ATP2A1, SCFD2, APOL5, LRCH3, MLC1, DYRK1A, POLR2F, CYP19A1, ADAM15, TBXAS1, KMT5C, MUC21, SCN4B, AMBN, ILDR1, MANF, ZNF708, TMEM151B, CD320, METTL26, FRG2B, ZNF618, ESYT1, FRAT2, TAS2R19, ADAMTS9, RASGRP4, ALYREF, C2, SLC22A1, SYNJ2, SLC39A4, BRD4, JMJD1C, USP6NL, ANKS1B, THUMPD2, NGB, TGFBR1, COX20, PLK5, FAM86B2, WLS, PTPN13, CS, COL4A2, ACP6, RAB15, CEACAM16, ASIC4, LIX1L, ABHD3, TMEM80, TMEM214, MOK, JAK2, GTPBP2, ZDHHC14, VPS41, RUFY3, PLA2G4E, TRIM11, ZNF318, CRACD, CES1, VCPIP1, LMAN2L, GSK3A, NKD1, CACNA2D4, DNAH11, KCNV2, UGGT1, CCDC61, RHBDF2, D2HGDH, CCDC87, GAD2, SPATA31H1, CRIP2, CREBBP, OR9G1, FNDC7, PCK2, C4B, HRC, ELOA, FGGY, POMC
Column: Datasheet4.xls-Full_modifier_table-Supplemental_Data_4_-_full_modifier_table_with_burden_test_results

Paper: PMC12336239
